Source: Rummagene, which extracts columns of genes from supplementary tables. Genes are given as human symbols even where the study used another organism, and not in the table's order.

Genes (30): TNFRSF14 REG3A MBL2 CD28 PDCD1LG2 CCL5 EGF TNFRSF18 MMP3 CTLA4 CD27 TIMP1 BTLA VEGFD BDNF RBP4 TNFRSF9 CD80 CD44 FGF2 LIF ICAM1 CD274 IDO1 CD14 KITLG HGF SERPINE1 LCN2 MMP9
Column: 41598_2025_7147_MOESM1_ESM.pdf-1-Unnamed_1

Genes (12): IL9 IL27 IL4 IL2 IL18 IL17A IL21 IL22 IL5 IL13 IL6 IL10
Column: 41598_2025_7147_MOESM1_ESM.pdf-2-Unnamed_0

Genes (46): ADAT2 SAMD9L HLA-DRB5 CD160 LAPTM5 GPAT4 KCNAB2 PIK3CG ADAMTS17 CD3E GTF2H2 SLFN12L U2AF1L4 LUM TRAT1 ZBED2 TMEM154 ARHGAP25 PIK3R1 IRAG2 IPCEF1 HLA-B ITM2A LY9 HLA-DPB1 RUBCN HLA-DRA ANKRD44 CTLA4 RAB30 ARL17B PRKCH ERAP1 GPR55 HLA-DRB1 HLA-DMA ZBP1 WIPF1 KLRC1 HAS3 EFR3A MAP4K1 FCRL3 JAML PLAAT4 THEMIS
Column: 41598_2025_7147_MOESM1_ESM.pdf-4-TAGAP

Genes (46): IKZF1 TACSTD2 LRRC37A CD74 CXCR6 PSMB9 CR2 NEK7 CDC42SE2 STK17B TMC8 MME GLI2 NCKAP1L PRKX GLIPR1 APOL6 BTN2A1 TM2D3 IL2RG ATF7IP2 GGA2 ZNF345 DOCK8 CFD FNBP1 CD96 GPR52 GSDMB CCL23 TRPC4AP HLA-F TTN PKD1 CD7 MEF2C DENND2D INPP1 ZBTB25 PDE3B CLEC2D CCDC126 PPP6R1 LEPROTL1 CELF2 RASGRP1
Column: 41598_2025_7147_MOESM1_ESM.pdf-5-WFDC3

Genes (48): PTPRJ EVL PTPN22 DHX8 MINK1 NMI NFKBID ABTB2 NKG7 NR3C1 ABHD12B BANK1 LNPEP NCK2 WDFY1 ASCC3 HLA-A PLEKHA7 MT1X SFXN1 SAMD9 TMEM200A GMFG EPG5 FER1L6 PIM2 SLC49A4 UNC13B ATM PTPRC SLAMF6 PPP1R16B GREM1 AOAH ASB3 PLEK2 FEM1B RAB33A GZMA PPP4R1 XCL2 EPS15 SELPLG RRN3 RGS1 BTN2A2 FHIT SFRP1
Column: 41598_2025_7147_MOESM1_ESM.pdf-6-GPR65

Genes (46): MTMR6 DCP2 H2AC6 RELT DUSP2 HGF KIF21B MYLK RNF19A HIGD1C SLC8B1 DOCK2 ADAM28 AGO4 CCR7 PLEKHA2 PPP2R5B MS4A1 ARHGDIB CORO1A IKZF2 CHN1 CR1L BTBD9 DNTTIP1 TIGIT MYRF FMNL1 RFTN1 NLRC5 TP53INP1 KPNA1 IRF4 CD80 CLCF1 RIN3 EIF6 FYB1 KMT2A CTSE CHST5 ACHE CD69 METTL21A PELP1 PSMB8
Column: 41598_2025_7147_MOESM1_ESM.pdf-7-POLR2B

Genes (47): ACP2 XRN1 RASGRP3 SDC2 MMP12 SANBR CCM2 PIK3IP1 RUNX3 GLCCI1 PLEKHG6 ATG16L1 ITPRIPL1 FGFR1OP2 LPIN1 RGS9 MRPL34 FYN RASSF2 YPEL3 TMF1 TMEM50B CHST11 ACKR3 HBB CCDC88C CCDC50 CXCL16 ARRB2 PRRG1 ANKZF1 LCP2 SYT11 HLA-DMB CA7 PELI2 FGF9 ZNF529 MYO1G MT2A NCOA3 ZNF165 CEMIP2 TTYH2 UPF2 RFX5 IFI27
Column: 41598_2025_7147_MOESM1_ESM.pdf-8-PARP12

Genes (47): MICAL3 RGP1 POLDIP3 SRSF5 ATPAF2 BICDL1 CYRIA MALT1 UBD KLHL36 DUSP4 CD83 CSF1 TMC7 DNAJB2 MEF2A GAGE1 HLA-DPA1 FLNA TCF20 XPNPEP1 TAP1 SNX5 OR1A1 VPS8 APOBEC3D ATP9B ZDHHC17 TIMP3 BHLHE41 CD68 ADAR GIMAP7 NTRK2 LRRC37A2 MYO9B NOP58 KDM4C TGDS OASL CAPG NUP188 OPTN TBL1X HUWE1 WLS RAPGEF1
Column: 41598_2025_7147_MOESM1_ESM.pdf-9-CLDN14

Genes (43): PREX1 SERPINB9 ZNF331 FAM107B SMYD2 IFT122 LPGAT1 RIPOR2 RPP38 H2BC18 HLA-DQA1 GBP3 DIAPH1 ARFGAP2 PCYT1A SBF1 HLA-C PARP8 NAP1L4 FKBP2 HPS4 SPECC1L ZNFX1 PARP14 B4GALT3 WDR1 BCL2L2 DMTF1 RBM33 CCNT1 LCP1 USF1 USP28 TPSD1 XPO6 BCL2A1 H2BC21 APBB1IP IL6R CXCR5 SCRN1 NTHL1 ABCD2
Column: 41598_2025_7147_MOESM1_ESM.pdf-10-KIF3B

Genes (48): ZC3H6 KLHL28 CRPPA SLC25A30 H2BW2 STMN1 SLC25A31 CYP4F8 CNTROB VSNL1 MZT1 GSTM3 RAB23 STMND1 KNL1 NUDT7 ASRGL1 CDCA7 NEK4 DBT SSX2B IFNK PIN4 GCNT1 CEP20 FAM133A ABCA13 MGAT4C MELK AZGP1 MCM4 SMOC2 SPX SKA2 MLXIPL GCGR DIAPH3 EIF2AK4 COX19 NREP CEP44 BUB1B MKI67 ZWINT ACTL6A OR10K1 TMEM45A LSM11
Column: 41598_2025_7147_MOESM1_ESM.pdf-11-CCDC169

Genes (46): POC5 E2F8 CEP43 FMN1 MMP20 AGBL3 PADI3 CDCA7L TRUB2 NOSIP PLK4 PCYOX1 PTPRB RNF125 RAD51AP1 LYZ ALDH1A1 UCK1 PUS3 ALDH7A1 LRIG1 GSAP OR8B3 PRC1 GRIP1 TYW3 PTAFR VRK1 TASOR HSPA4L RNF26 MIS18A KIFC1 NDC80 COX7A1 SCN2A S100A7 NME6 PLEKHA3 BUB1 HOXD10 EFCAB3 UBE2L6 OTP FGF14 PTTG1
Column: 41598_2025_7147_MOESM1_ESM.pdf-12-CCNB1

Genes (46): TPX2 TUSC3 OR2L5 THOC3 FGFBP2 SELENON MRPL1 ZNF43 CADM2 OR10J1 ZNF776 ZNF44 TMEM253 LZTFL1 OR6C68 LRATD1 KIF24 MOXD1 CENPL CDCA2 TARBP2 MINAR2 POTEC H1-10 SPIN4 PPIH SPIRE2 OR11H1 TAS2R7 ZNF510 MYOT TSC1 COQ3 BDNF TOP2A FAM111B OR10R2 FMO1 CHGA CHRNA5 CCNJL ATP7A CYP4B1 IFI27L1 CDK1 MACROD1
Column: 41598_2025_7147_MOESM1_ESM.pdf-13-PIGU

Genes (47): TMEM209 TNFAIP6 PLEKHG4B DPP10 GPR156 BRCA2 ZGRF1 BEX3 FOXM1 PER3 HECTD2 ALPK2 SORBS2 REEP1 CUL4A TRIB3 CENPH ARHGAP11B LHFPL1 SNTB1 CHRFAM7A BHLHA15 TMEM8B TCEAL5 NUSAP1 ELOVL3 RP1 TCF21 MUC6 SGO1 KIF15 DMAC1 DMD SIRAL1 MRPS17 BCL2L14 ARPP21 UPF3A IGFBP2 TMPRSS2 TBC1D4 RNF157 CEP55 SOX2 CUBN AGXT2 RAD54B
Column: 41598_2025_7147_MOESM1_ESM.pdf-14-KRTAP5-8

Genes (5): EFCAB11 HJURP SMIM20 SCGN BRCA1
Column: 41598_2025_7147_MOESM1_ESM.pdf-15-PFN2

Genes (46): ITGAE GPR174 IL16 JAML CYFIP2 ADAM28 CORO1A CR2 ADAT2 HACE1 MAP4K1 RASGRP1 FCRL3 IPCEF1 PIK3CG ZBTB25 DCN DOCK10 PTPRC HLA-DQA1 KDM2B CD3G ARHGDIB CHN1 SELL PLAAT4 ZBED2 CST7 ADAMTS17 CYTIP FMNL1 HLA-DRB5 TESPA1 GPR55 FYN CMTM7 GPR65 IKZF3 INPP5D GMFG TRAT1 ANKRD44 LAPTM5 PTPRCAP CTLA4 GPCPD1
Column: 41598_2025_7147_MOESM1_ESM.pdf-17-WIPF1

Genes (45): SLC24A4 GAGE1 CD72 ZEB1 UBASH3A FYB1 SELPLG HNRNPUL1 TMEM154 CCR4 HLA-DMB CCDC126 GZMA SFRP1 TNNC1 BASP1 AKNA PSMB9 FGF9 STAT4 DCUN1D4 CC2D2B RUBCN CTSE IKZF1 HLA-DPA1 KLRC1 LEMD3 CXCR6 USP9X MFAP4 RAB30 FCRL5 ADGRF4 MS4A1 ARHGAP15 CD48 TTN NCKAP1L SLFN12L CD247 DOCK8 HS3ST3A1 KLRD1 LY86
Column: 41598_2025_7147_MOESM1_ESM.pdf-18-KRT6B

Genes (47): ARHGAP25 MYLK SYTL3 TIGIT CCR7 TMEM200A P2RY10 GLI2 ATP8B4 IRF4 MYO1G POGZ DOCK2 CLEC2D SLC25A53 GPAT4 NUP210 RAB33A ZNF260 PHF12 EMB EVL TACSTD2 FGFR1OP2 SLAMF6 FLNA FNBP1 VNN2 TXNDC15 ARL17B RGS1 RSAD2 TRAPPC4 CD53 GPRASP1 RRN3 KPNA5 SNX5 SEMA3A METTL21A PIK3R1 APMAP CCR5 GZMK GGA2 RAC2 BANK1
Column: 41598_2025_7147_MOESM1_ESM.pdf-19-LUM

Genes (48): ABHD12B RUNX3 ELK3 WFDC3 CFL2 SDC2 NR3C1 TTC39B C4B SSX2IP LNPEP PREPL RHOQ STAT5B LPXN PBX4 PIP4K2A ADAMTS2 ITPKB LCP1 GRK3 CRTAM LTF CD96 FN1 TM2D3 XKR9 SGTB ACAP1 KCNAB2 LCP2 PRKX TRIM29 AP3B1 ITPRIPL1 C4A TRPV6 CD69 PSMC6 H4C12 CEP250 PRKCQ SP110 SRGN MBOAT4 RIMKLB FLI1 CP
Column: 41598_2025_7147_MOESM1_ESM.pdf-20-MT1X

Genes (43): SERTAD2 RNASEH2B POU5F1 ATG16L1 TMEM158 IKZF2 GPR183 FDCSP RBM26 ATM LAT CD2 QRICH1 DHRS13 BCL2A1 RASAL3 SMAP2 PPP1R16B SYT11 PPP4R1 NPAT GLCCI1 TIMP3 KBTBD8 DOCK11 TGFB1 CLDN14 GTF2H2 NFATC2 SELENOP SEPTIN6 GCG CLEC2B ZBP1 NTRK2 CTHRC1 TRIM26 CYRIA GPRIN3 RIPOR2 PREX1 DUSP4 GPR171
Column: 41598_2025_7147_MOESM1_ESM.pdf-21-CD83

Genes (48): NANOS1 BST1 NSMAF DCK CD84 EMP3 PHF10 NFKBID MT2A CAP2 MXRA7 UBA1 STAM HIPK1 BIN2 SLC16A6 DENND3 LEAP2 CXCR5 POLR2B LRRC32 PDE4B CCL18 ROBO1 CXCR4 FRMD6 ADCYAP1R1 PATE2 CD7 B3GALT2 RFTN1 IFIT1 XCL2 CCL23 PRSS22 FYTTD1 DUSP2 HCLS1 TRIM22 HLA-B LRIG1 TMEM109 TNRC6B GPR15 LEPROTL1 CHST11 NNAT SETDB2
Column: 41598_2025_7147_MOESM1_ESM.pdf-22-ZNF165

Genes (45): GOLGA2 RFTN2 GNG4 PLD1 ANKDD1A PIP4K2C PTPRB LRRC37A GPX5 ZNF548 HECTD3 HBA1 HBA2 SH2D3A MELK TBC1D3D ARRB2 PRPS1 ZNF45 LPIN1 NR6A1 ALOX5AP GDPGP1 TBC1D3C FAS ALDH1A1 TRANK1 ZFYVE19 STK17B RGCC RIN2 TBC1D3 TBC1D3E FRZB MAPRE3 CLMP SECTM1 CHI3L2 GPNMB LIN9 SLC22A5 APOBEC3C KLF3 MED25 PIGZ
Column: 41598_2025_7147_MOESM1_ESM.pdf-23-HIST1H2AK

Genes (46): IGSF3 PFKL MYBPH CTAGE8 KIF15 RNF186 COG3 TBC1D3G NTAN1 RPS6KA5 DSN1 CACNB2 GRIA4 SPINK4 KCTD5 TOM1L2 PTPRK EPC2 ARHGEF2 ERCC3 RNPEPL1 SLC25A24 DMD ZYG11B EIF4EBP2 S100A7 ZSWIM1 MAP1LC3B AQP7 FAM114A1 TDRD7 ASB12 MKI67 GAN ARHGAP35 RMND5A TBC1D3L CDA SPDL1 ATE1 ZBTB7A MYO15B RPS6KA1 GSTM3 SPIRE2 RHOBTB1
Column: 41598_2025_7147_MOESM1_ESM.pdf-24-ABHD3

Genes (46): PIK3C2B ZNF776 TBC1D9B PLCXD1 IGFBP2 LZTFL1 SEMA3C STMN1 CCSER1 BTD PITPNM2 SERPINB1 MAVS RHOU GLYATL2 ZNF763 SEMA6A NHEJ1 TMEM53 FBXL17 MGAT4B MYOM3 ZNF700 GCNT1 TSN GPATCH1 NMU CA9 SORL1 MYD88 NAA60 TNFSF10 ZFYVE27 ZNF780A GNE KIAA1671 ARHGAP1 PBOV1 ANKH NPY1R FAM117B MEIS1 PTPRR PLK4 ARHGAP42 PPARA
Column: 41598_2025_7147_MOESM1_ESM.pdf-25-PPP2R4

Genes (45): SCAMP2 PSORS1C1 ATOH1 MYO9A LRRC47 ETNK1 ZNF845 PHYKPL CCNB1 DPP10 ZMYND8 OAS1 SLC17A5 PMM1 DOCK5 SLC37A4 TOP2A LGALSL TMEM139 TMEM120A TTLL12 GNA11 CHD9 SFXN5 TRIM40 TTC22 UBE3B PRPF18 PYGB SACK1F GOT2 SLC9A3 TCAIM NCOA6 DDX60L FAM3B AURKB TBC1D8 HMG20A CLCN3 RNF123 CDCA2 ANAPC7 SEMA4G EFNB2
Column: 41598_2025_7147_MOESM1_ESM.pdf-26-KRT1

Genes (48): OR2A4 NOS2 LNX2 ARRB1 VILL PRC1 ACOX1 MIDEAS KIF16B SMC1A CDC25C NDRG2 DBT APPL2 CAPN1 KIF14 CHFR CEP55 JKAMP TUSC3 TPX2 STK38L FZD5 KDM1B ATP13A2 DCTN2 ZNF282 EPHX1 LASP1 RNF121 PUS3 KATNIP BCAR3 CDC25B MIER3 E2F8 SLC51A ABRAXAS2 SACK1G ARRDC4 DROSHA TMEM97 B4GALNT2 IFI27L1 CCNB2 NOSIP AKAP10 B3GALT4
Column: 41598_2025_7147_MOESM1_ESM.pdf-27-RAD9A

Genes (46): HINFP IL22RA1 CILK1 POLD4 EEF2K ALDH18A1 SLC38A4 PLEKHA1 WWP2 SPG7 ZDHHC11 MIS18A ZDHHC3 DERL2 SIL1 SVIL HMGB3 CENPF SCAP RCAN2 RERE STEAP4 AGBL3 AZGP1 BMP3 MARK2 GSKIP CTAGE9 FMN1 HMGCL BUB1 RETSAT ZNF439 ARHGEF5 GDPD2 CNTN3 PTPN18 GSS MVD CAB39L STAP2 MCRS1 TMEM209 ZDHHC7 SLC25A26 NHSL1
Column: 41598_2025_7147_MOESM1_ESM.pdf-28-CASC5

Genes (45): KIAA1958 DHCR24 KLK1 ARG2 XIAP SELENON SLC37A2 WSB2 KIAA1143 ID1 EGR1 PTCH1 TTK PDK2 HYKK SH3GLB2 NUSAP1 KCNK1 SORT1 AP3D1 SLCO2A1 SIRT7 DOCK1 SORBS2 YIF1A LGI4 EREG TNFAIP1 KRT80 FBXO28 RBM28 FA2H LRP1 ARMC2 PGM1 CERS4 PBX1 AQP8 PTPRF PRKAA2 LRP10 PLK2 KLHDC10 TRUB1 S100A3
Column: 41598_2025_7147_MOESM1_ESM.pdf-29-SPECC1

Genes (48): TBL1X VASP PEX26 SLC22A5 CYP4F11 FOXO4 ARHGAP26 CPEB3 ARHGEF35 IFNGR2 MAPRE3 PFKL SEL1L LAMC2 SLC25A24 ZMYND8 ALS2CL OAS1 PLEKHG6 IGSF3 PLD1 CHMP2A RALY LRP10 PARP4 ABHD2 RBCK1 MAP2K2 IL22RA1 WSB2 KIF16B AOAH CAB39 ACHE CNKSR1 SERPINB1 DOCK5 AGAP1 SZT2 PUS10 PARP12 DHX8 TMEM184A PTPRR SYVN1 BTN3A2 INPP5K MNT
Column: 41598_2025_7147_MOESM1_ESM.pdf-31-GRAMD3

Genes (48): TNFSF10 NAPG KRT1 CAPN8 URGCP KDM1B MPRIP PIGZ ATG16L1 PGM1 WWP2 MARK2 ARID1A MBD1 ARRDC4 SLC39A7 RANBP3 TRIM21 TBC1D3D CWC25 CLMN ATXN1L OSBPL2 NAALADL1 IL10RB DUOX1 IL6R NT5C2 MYRF PCDH1 PHYKPL LIN9 SORL1 ERAP1 CAMKK2 ZBTB7B OSBP2 ACOX1 SRSF5 UPF2 KATNIP FA2H MYD88 ARFGAP2 PGBD5 NTAN1 AKT1 SUN1
Column: 41598_2025_7147_MOESM1_ESM.pdf-32-SLC9A1

Genes (49): XRN1 N4BP1 CPTP TMEM248 TMEM127 ATP6V0A1 F3 TNFAIP1 NECTIN2 TMEM63B YPEL3 SLC6A8 CXXC1 SACK1H AKAP10 MYO1D KRT80 PTPRF TGDS KCNK5 CHFR RGP1 GBP3 CYP3A5 OASL SMG6 GMPPA MYOM3 SACK1G ITGA3 TBC1D20 ACP2 NRG1 NR1I2 WASHC1 RPP38 FUT3 ZER1 RIN2 CDHR2 WDFY1 MYO1E CARHSP1 SLC20A2 GCN1 SPATS2L DDA1 MAP3K13 ZSWIM7
Column: 41598_2025_7147_MOESM1_ESM.pdf-33-CASP10

Genes (47): GPT2 DST SFXN1 TMEM131 RFX5 DUOXA2 GPR52 DGKA CDHR5 CCSER1 MYO7B CDA DUSP6 STX3 PRKCZ APOBEC3B MVD SEMA6A ARHGEF2 FER1L6 PLEC IREB2 IL2RG AARS1 P4HA2 CLIC5 DDX60 HSPG2 TRIM40 WDR59 ALDH18A1 GORASP1 SDCBP2 NHSL1 ZNF417 HEPH MYO6 ITGA2 NEK6 LMO7 BCL3 TMCC3 TJP3 ITCH RHOC FABP3 TMEM164
Column: 41598_2025_7147_MOESM1_ESM.pdf-34-TESK1

Genes (49): RHOF ARG2 TMED9 ORMDL3 MYORG ARFGEF3 NOSTRIN GNA11 TMPRSS2 SECISBP2L TXNDC11 ASS1 ATP13A2 TLE1 TRIM15 ABR AP3D1 TMEM234 NFX1 GSKIP RAPH1 AVL9 TMEM94 IL32 ITGB4 S100A3 RPS6KA1 GABRE PPP6R1 TADA2B HEBP2 GTPBP2 SLC51A SNRK PPP2R5B PLXNA3 LRP1 EHD3 KLHL36 MTMR11 SAMD9L OR2A4 CAPN1 FLNB PRRG1 PYGB TLE4 HLA-A RPS6KA6
Column: 41598_2025_7147_MOESM1_ESM.pdf-35-KIF3B

Genes (46): ATP1B1 ARMC6 BCL2L2 FAM3B KIF1B BAK1 PCYT1A POLD4 ABTB1 SREBF2 BEST4 LRRC1 GLRX STX10 MIER3 CNPPD1 LRP4 HSD17B2 AACS INSR BCAR3 COPB2 HOOK2 YAE1 NEK7 OCRL STXBP2 DNPEP CYB5R3 PDE1C PTPRJ B4GALNT3 TAX1BP3 PTK2B SLC9A3 TMEM45B CPEB4 CTBP1 CTSB SHROOM3 SULT1A1 TAPBP CLK3 GDPD3 EDF1 TRIM31
Column: 41598_2025_7147_MOESM1_ESM.pdf-36-PI4KA

Genes (49): BACE2 TRIM25 DLG3 CAPN5 UNC13B PRRC1 TNIP1 CXCL16 SLC16A1 ELP3 VILL TFEC MIDN SGPP2 CPSF1 LRRC31 CCDC28B DGKD OGFR STARD13 ARHGAP12 CDC42SE2 TRAM1 ETV6 TBC1D3G SVIL AGRN APOBEC3D ABHD17C MET RETSAT TMEM51 EIF4E3 HLA-C CCDC68 TBC1D1 OPTN SPINT1 DUOX2 PINK1 ETNK1 CDH3 RBBP5 DCP2 SPECC1L MGAT4B HYOU1 SH2D3A CDC25B
Column: 41598_2025_7147_MOESM1_ESM.pdf-37-WDR1

Genes (45): SMIM8 LALBA NANOS1 ERP27 SH3GLB2 OR2AT4 KRT84 MINDY2 LY9 CCDC169 CCDC80 SLC39A10 ZNF45 TPD52L2 ARPC1A ABCA13 SLC25A31 USP34 SCRN3 MLXIPL TOR1AIP2 CD28 NTHL1 XDH H2BW2 POTEH TNNC1 GCGR APPBP2 PTEN SLC25A30 ZNF26 HLA-DRA ISG20 OR4E2 DHRS3 RALGPS2 TTC9 COX7A1 PADI3 MCM4 SACK1F CD6 HNRNPUL2 LRRTM4
Column: 41598_2025_7147_MOESM1_ESM.pdf-38-CAAP1

Genes (46): PHTF1 TMEM161A PNPLA7 CALHM6 SH2D1A OR2L5 SMYD3 OR8B3 UNG DEFB136 SSX2B BST1 OR56A5 FMO1 ZNF138 PPIL1 UBASH3A FAM133A MOXD1 CYP39A1 PLEKHA3 RAI14 PASD1 C5 CD74 TTPA IFNK COQ3 CP FHL3 PEX5 CEP43 PTPN22 RAD54B MMP20 ICOS CAT HLA-DMA HMBS IZUMO1 OMA1 OR11H1 GPRC6A ARPP21 GLRA2 ASAP1
Column: 41598_2025_7147_MOESM1_ESM.pdf-39-TCTN1

Genes (43): FAM170A CHMP7 SPINK6 IFT122 HLA-DPB1 TNFSF13B CNTROB GABRA6 ITPR1 SPX DCHS2 TRPC4 WIF1 UBA1 ZSCAN21 TIMM21 HBB LSM6 NLRP8 FGB CRISP1 FCRL1 PLCB1 FAM111B TMEM17 CD37 EFCAB3 TGM6 GBP6 TRIM22 LRIG1 FN1 OR10H2 UBE2L6 CT45A5 OR6C68 HS3ST3A1 RAB23 POTEC HOXD13 ILDR2 OR2T10 TLR1
Column: 41598_2025_7147_MOESM1_ESM.pdf-40-TBX18

Genes (39): CGB2 SNCB COL4A1 CORO2B CST7 DCDC2 KRTAP5-8 TCEAL5 TAC1 ESRRG MEIG1 SH3PXD2B LGALS16 ZNF780A SEPTIN14 POTEB3 SCIMP SLC38A8 OR5J2 HLX VGLL3 CYP4A11 CSF2RA OXCT1 MINAR2 ZNF530 DCLK3 CYP4B1 DHRS13 ATP8B1 OGDHL SLC16A6 DYNLT4 SPC25 BRIP1 NMBR SETD7 CDCA7 TRIM27
Column: 41598_2025_7147_MOESM1_ESM.pdf-41-SSX2IP

Genes (19): PLN ERI2 DNAH8 CEP126 DUX4 FAM20A PCBP3 OR13C8 TAL2 DOCK10 RIBC1 RALYL TMEM156 OR10R2 HTR2A ADAM28 ZNF79 EMB OR2G3
Column: 41598_2025_7147_MOESM1_ESM.pdf-42-CAST

Paper: PMC12216985
